Paper: PMC6288145
Source: Rummagene, which extracts columns of genes from supplementary tables. Genes are given as human symbols even where the study used another organism, and not in the table's order.

Column: 41467_2018_Article_7743.nxml--Nearest_gene
Caption: Our analysis identified **1**  Genome-wide significant (5 × 10−9) loci associated with accelerometer-measured physical activity and sleep duration behaviours in 91,105 UK Biobank participantsSKIDA1MAPKAP1AUTS2MEF2C-AS2EFNA5LOC105377146CALN1KANSL1-AS1SYT4PAX8-AS1MEIS1LOC101928519MAPK8IP1P2OLFM2DPYD
Genes (9): AUTS2, CALN1, DPYD, EFNA5, MAPKAP1, MEIS1, OLFM2, SKIDA1, SYT4

Column: 41467_2018_7743_MOESM5_ESM.xlsx-Sheet1-Unnamed_6
Caption: densely imputed data17. Seven loci were novel and these include: one for overall activity (rs56481915**2**)  Supplementa﻿r﻿y Data 2
Genes (19): AUTS2, CALN1, DPYD, EFNA5, FAAP20, HP1BP3, IL20RB, KAT6A, KCNA6, MAPKAP1, MEIS1, NMUR2, OLFM2, PBX3, RAD18, RCCD1, SKIDA1, SLC29A3, SYT4

Column: 41467_2018_7743_MOESM7_ESM.xlsx-Sheet1-Unnamed_1; 41467_2018_7743_MOESM7_ESM.xlsx-Sheet1-Unnamed_2
Caption: an additional locus for walking (near HP1BP3) and moderate activity (near KCNA6) (Supplementary Data **4**)  Supplementa﻿r﻿y Data 4
Genes (35): ARHGAP27, ARL17A, ARL17B, AUTS2, CALN1, CRHR1, DNAJC1, DPYD, ECE1, EFNA5, EIF4G3, FBXL12, GALNT8, HP1BP3, KANSL1, KCNA6, KIF17, LRRC37A, LRRC37A2, MAPKAP1, MAPT, MEF2C, MEIS1, MLLT10, NSF, OLFM2, PIN1, PLEKHM1, SH2D5, SKIDA1, SPPL2C, STH, TAFA1, UBL5, WNT3

Column: 41467_2018_7743_MOESM7_ESM.xlsx-Sheet1-Unnamed_9
Caption: an additional locus for walking (near HP1BP3) and moderate activity (near KCNA6) (Supplementary Data **4**)  Supplementa﻿r﻿y Data 4
Genes (36): ARHGAP27, ARL17A, ARL17B, AUTS2, CALN1, CRHR1, DNAJC1, DPYD, ECE1, EFNA5, EIF4G3, FBXL12, FNDC3A, GALNT8, HP1BP3, KANSL1, KCNA6, KIF17, LRRC37A, LRRC37A2, MAPKAP1, MAPT, MEF2C, MEIS1, MLLT10, NSF, OLFM2, PIN1, PLEKHM1, SH2D5, SKIDA1, SPPL2C, STH, TAFA1, UBL5, WNT3

Column: 41467_2018_7743_MOESM6_ESM.xlsx-Sheet1-Unnamed_2
Caption: data for overall (near PML) and moderate intensity activity8 (near LINC02210-CRHR1, and SYT4), sleep duration12,19,2**3**  Supplementa﻿r﻿y Data 3
Genes (119): AACS, ADCK1, AKAP10, ALG10B, ANK1, APOE, ARRDC1, BANK1, BCL11A, BNIP3, BSX, BTBD7, BTRC, BUB3, BUD13, C1orf94, CADM2, CAND1, CDH8, CHCHD3, CHCHD5, CRB2, CTC1, CUL3, CUL9, DAB1, DAND5, DNM1L, DPY19L1, DUS4L, EGR2, FAM76B, FHIP1A, FOXO3, FOXP2, GBF1, GLCCI1, GLIS3, GLS, GPR139, GRIA1, H1-3, H1-4, HACD2, HCRTR2, HSD17B12, HTR1A, IFI44, IL20RB, KCNH5, KCNJ18, KMT2A, KSR2, LCORL, LINC02210-CRHR1, LRP12, LY6H, MAP2, MAX, MBOAT2, MEIS1, MLLT10, MMAB, MPHOSPH9, MSRA, MST1R, MXD3, NOVA1, NRXN1, OPN1SW, PACS1, PAM, PCCA, PLD2, PML, PNRC1, PPP2R3A, PRKCB, PRKD1, PSAT1, PSMG1, PTCD1, PTPRT, PUM1, PURG, RASGEF1B, RBFOX1, RBL2, REEP2, RHOA, RIT2, ROBO1, RPGRIP1L, RPP21, RTN1, SAMD3, SCAND3, SCN1A, SEMA6D, SGCZ, SHISA6, SLC39A8, SLC6A3, SMIM15, SPMIP7, SPOPL, ST6GAL2, STH, SYT4, TCF4, TERF1, UBL5, UNC13C, VRK2, WDR64, YIPF7, YWHAB, ZBTB9, ZNF646
